Paper: PMC8032556
Source: Rummagene, which extracts columns of genes from supplementary tables. Genes are given as human symbols even where the study used another organism, and not in the table's order.

Column: 41556_2021_637_MOESM2_ESM.xlsx-Table_S2-Ensembl_gene_id
Caption: the intracellular metabolites collected 24 h post-transduction revealed a separate clustering of control and FOXO**1**  Supplementary Table 1: metabolite changes induced by FOXO1 activation in HUVECs. Supplementary Table 2: genome-wide transcriptome analysis comparing control and S-2HG-treated HUVECs for 24 h. Supplementary Table 3: genomic localization of FOXO1-binding sites at the genomic loci of FOXO1 target genes. Supplementary Table 4: gene-specific gRNA sequences used for CRISPR–Cas9 genome-editing studies in HUVECs. Supplementary Table 5: antibodies used for western blot studies. Supplementary Table 6: human TaqMan Gene Expression assays used for RT–qPCR analyses
Genes (841): ZNF367, RAD51, H1-2, BLM, PDE1C, ZNF714, PRTFDC1, KIT, LOC400499, PLXDC2, ABCC3, SLC16A14, ASPM, KNSTRN, PIMREG, MAP7, DBF4, TMT1A, SLC5A4, TSSK4, RIBC2, TSPAN2, CDC20, ZNF442, PLAC8, CYP26A1, CBX5, HS3ST1, SDCBP2, MMS22L, CDC7, HELLS, ITPRIPL1, ARL9, ARRDC3, CENPW, BATF3, RAB24, CCDC74A, CENPN, ZNF730, ADAMTS18, FIRRM, AKR1C1, TRNP1, ARL6IP1, PRDM12, KIF4A, CSPG5, KIF19, LAG3, TOP2A, FREM3, LRP1, SHANK1, ZNF724, USP1, PTPRR, TRIP13, SPDL1, RASGRF2, POC1A, ELAPOR1, CENPH, PIF1, RARG, XRCC2, EDDM13, TPX2, B3GNT7, GABRP, PLK4, CDC25C, TMEM179, GTSE1, CEBPB, PCNA, ZNF695, RENBP, WDR45, TIMP3, SGO1, DSCC1, DPYSL3, FANCD2, KDM4D, TICRR, ATF3, NID2, RGCC, MYH10, DBF4B, CDKN1C, APLN, CDKN2C, PTPN3, CEP72, ADCY1, PRR11, TRIM59, MTURN, PZP, SCARB1, TUBB4B, TUBA1A, ATAD2, SPIN4, PLK1, HMGB1, PBK, GEM, ZYG11A, NASP, AJUBA, MGAT5B, MELK, HSPG2, HMOX1, CENPA, CD34, MCM7, FRMD3, GPSM2, SMC4, RNF145, SACK1D, ANKRD37, CLDN10, SUV39H1, ORC1, CENPM, CCNE2, SGO2, QNG1, TNFRSF10C, THBD, LYPD6, SLC2A9, CCNB1, MBNL3, MCM5, MCM4, ZNF90, MUC20, RAB39B, REC8, ANGPTL4, MT1A, NCAPG2, TIMELESS, CENPF, HECW2, TMEM38A, ADM, LAMA1, STEAP3, PIK3R3, GLRX, LMNB1, RUMY1, TM6SF1, MDC1, GABRR2, RBP1, HLX, ARL4C, CDC45, AUNIP, GINS4, NUDT15, BUB1, BIRC3, ADM2, CENPE, INHBB, FANCI, PLPP1, GINS3, ANKRD33, CTH, LRRC17, CDT1, MAD2L1, RMI1, SLC16A6, ODC1, MYO5C, SLC26A9, HOXB9, H2BC4, SCUBE3, PTTG1, CENPK, ACSM3, IL31RA, HASPIN, POLD1, BIRC5, SLC25A34, GGH, FOXF1, NDC1, IGFBP3, ADAMTS1, SLC3A2, RAB3C, SATB2, MIS18BP1, GJA4, CHAC1, RFC3, TYRP1, FAM167A, SPC25, H4C8, INCENP, EFR3B, C18orf54, TACSTD2, CATSPER1, ANK1, CENPL, H2BC5, VIP, ZGRF1, NUDT4, HMMR, PLIN2, TMEM97, EPOR, KIF11, RFC5, FABP4, KIF23, KIF14, C6orf141, BRCA2, ZNF660, NUCKS1, RUMY4, CKS1B, CYSLTR2, CCDC138, SULT1B1, KIF18B, FANCG, DTL, STC2, ZNF273, RECQL4, GEN1, SLC7A11, NEFH, POLE, TMEM200A, ITGA8, HIF3A, MRAP2, MTBP, SHISA2, LMNB2, CENPQ, SETBP1, HPDL, SNAP91, RGS7BP, MYBL1, EXO1, PCLO, CHTF18, TMSB15A, DNAJC22, RAD18, PRICKLE2, CCDC15, COQ3, MACROD2, NMNAT2, ANKFN1, CCNA2, IFNE, IQUB, FADS2, GNG2, MTFR2, NOSTRIN, CCNF, TXNRD1, GIMAP7, SLC12A8, E2F2, SPAG5, DHFR, RP1L1, TMEM156, AURKA, THSD7A, ALDH1L2, BUB1B, GPRIN3, C1GALT1C1L, NHLRC4, ZWINT, RAD54L, NCAPG, TK1, KREMEN1, TTF2, EZH2, MCM10, FERMT1, RAD54B, NEMP1, MASTL, ABCA9, PKP2, BMPER, BRCA1, GCKR, CCDC18, YPEL4, MCM2, SEMA3G, NCAPH, RASSF2, RRM2, ZNF519, DDIT3, CDC25A, SLC16A9, ISG20, IER5L, ALMS1, VIPR1, ACAP1, CACNG8, MFSD2A, POGLUT3, NUF2, NUP210, VLDLR, NUPR1, KIFC1, SPINK5, CKAP2, MKI67, SLC7A5, CEP78, HNMT, TUBA1B, ATP8B3, UBE2C, MAGED2, CDCA2, HNRNPM, PTGS2, POLE2, CREG2, CREB3L1, ID2, VEGFA, N4BP3, CENPI, SKA3, CSE1L, PDE2A, BRIP1, SLC9A2, CFAP161, C21orf58, CXCL8, PCK2, SHMT1, DCLRE1B, NUDT1, MYCT1, BCL2L12, CHST1, ST6GALNAC3, RRAD, ENPP2, ABAT, SERPINB9, PTH1R, CIT, SESN3, PPDPF, CENPU, DEPDC1, CFAP96, LPAR1, C2CD4A, PASK, MAFF, RNFT2, TRIM14, OLFM1, NEIL3, FOXM1, KCTD16, GALNT16, CDCA5, ABLIM1, ABCA10, CEP128, NTN1, CREM, PCYT1B, ST3GAL6, AMY2B, DDIAS, RAD51AP1, CSRP2, PHF19, TENT5C, HSPA4L, CHAF1A, CXCL2, SMC1A, IFITM10, ARHGAP11A, FANCA, MBOAT1, TIAM1, SLC13A3, SDSL, HES4, TRIB3, CCL2, POLA1, PLCD1, PDE1A, CDCA3, ZNF726, FEN1, RRAGD, CGNL1, ARHGAP33, SLC1A4, HAUS8, WEE1, SELENOP, TTK, LRRC73, PRKDC, CEMIP, LPAR4, GABRE, SERPINB2, BCO2, PSAT1, NHSL2, H2BC15, ZNF44, WDR76, CIP2A, INPP4B, SYNE2, FBXO5, FOS, GRB14, CUBN, NDC80, CKS2, RTKN2, SAPCD2, NDRG1, SLC44A2, KCNT2, SDC1, MMP1, CA8, THEM4, HMGB3, KSR2, ANLN, DMC1, CBS, WDHD1, BORA, ECT2, SYBU, RHOB, C11orf96, CERS4, AIF1L, PTPRE, NUSAP1, MPHOSPH9, OIP5, UBE2QL1, TMPO, PHGDH, PARP1, BCL2A1, CITED2, PRC1, CENPO, ASNS, ZMYND15, RMI2, CCDC152, SHCBP1, OAS2, FAIM, ELFN2, NRK, ADAM11, SLC38A1, SLC46A3, METTL23, SKA1, PEG10, NSD2, SNX10, SOCS3, IL33, KCNJ15, NCAPD3, CD36, WNT9A, MINAR1, AADAT, DLGAP5, PKMYT1, STIL, POMK, OSGIN1, AMPH, NQO1, ACRV1, ZNF93, VASH2, ASB9, ACOT11, H2AX, GPRC5A, RACGAP1, ANKRD18B, NUP107, TNFRSF1B, TEDC2, ESPL1, ULBP1, LURAP1L, APOLD1, SH2D3A, PDSS1, FKBP4, BDNF, FST, GARS1, NCAPD2, DHRS2, WNT4, NFKB2, DNA2, MXI1, IFRD1, IGFBP5, LIN9, KIF22, GDF15, KIF15, TNFSF15, FAM124B, KIF20B, FTL, SLC9A9, MXRA8, SPTA1, CYP26B1, NUP205, APCDD1, GUCY1B1, MEOX2, MYBL2, CDKN3, DUSP15, CXCL3, GINS2, ARHGEF39, BRI3BP, PRKN, ARHGAP28, RUNX1T1, OLFML2B, UBE2T, RBL1, ESM1, ACAT2, CPAP, ZWILCH, KNTC1, STK33, IL3RA, CENPP, SEMA3D, AFAP1L2, MXD3, STAB2, SNCAIP, AHRR, IL13RA2, C20orf204, EFNB2, ZNF253, SQSTM1, MIS18A, DSN1, OLFML2A, MYOZ2, STC1, ATAD5, RUMY2, SLC6A15, G2E3, SPC24, ANK2, RNF150, HSD11B1L, TEDC1, SCARA3, MDK, TUBB, ABCA1, KIF24, ADPRH, CHEK1, C5, KCNC3, PLA2G4C, EFNA1, NTSR1, E2F1, RELB, LFNG, PAK1, MEDAG, LBH, GUCY1A1, ABCA6, TRPM4, NR4A1, PCLAF, CLDN11, FANCB, CORO1A, CHPF, CXCL16, DIPK2B, DIAPH3, FLRT3, ATP6V0A4, PLA2G4A, TET1, PCDH18, CDC42EP5, CCDC178, FAXC, ZNF43, DEPDC1B, BEX2, CBR3, F3, GAS2L3, EFHB, EME1, HROB, DNMT1, AURKB, GALNT15, OAS3, VRK1, FBXO43, PAQR4, C5orf34, ZNF844, ITGA11, CDCA7, CHAF1B, TIPE3, PLEKHG3, PLCE1, TYMS, IL33R, TRAIP, ITGA10, FBXO32, LRRC4, AQP1, SLC25A10, KIF2C, PDGFRB, CLSPN, ARHGAP19, ATP1B1, SASS6, ACBD7, KPNA2, TUBA1C, SERTAD4, NR4A2, GOLGA8B, IL4I1, CPA4, CDK20, CCNB2, ADCY3, DTYMK, HSD17B14, PARPBP, TROAP, MTHFD2, AFF3, NCR1, POP1, TIPARP, HJURP, PFAS, CDC6, PDK4, TMEM71, PSRC1, TONSL, PRR16, RFC2, PSMC3IP, MYLK, SPRY1, LUM, CCPG1, KLF4, CLGN, CCN3, H2BC12, CD200, C4orf46, PDE6G, SPX, RRM1, ESCO2, PTGR1, ERCC6L, SMC2, ORC6, MCM6, SAXO4, RCAN3, MNS1, PIWIL4, EMP2, KNL1, PRIM1, UBE2S, ZNF185, KIF18A, RGS7, BARD1, PREPL, ADAM19, SLC6A9, SAMSN1, NRM, CPM, GPC5, MCM3, PRND, NIBAN1, ANAPC15, CEP55, KIF20A, GMNN, ZNF681, TENM3, TNFSF10, ICAM1, CDCA8, POLQ, ZNF467, JDP2, PGAP4, DUSP1, FOSB, UNC5CL, CDK1, TCF19, DNMT3B, NGFR, SPRY2, CAPN5, KLF15, NEK2, VSIG2, COXFA4L2, NHS, AKAP5, XYLT1, IRS2, IQGAP3, SLC30A2, RGS2, CKAP2L, E2F8, ZNF433, ABCG2, NR4A3, THY1, CCDC150, STK32A, MND1, ATF4, FAM111B, F2RL3, RFWD3, DHCR24, MYORG, FIGNL1, TACC3, NEURL1B, H2AC11, MCM8, REEP1, CAND2, RAB3IL1, WDR62, SCHIP1, WHRN, ZNF423, ASF1B, APOBEC3B, DSP, STMN1, CAMK4, TFEC, PAPPA2, GINS1, UCP2, CNTRL, FILIP1, LIG1

Column: 41556_2021_637_MOESM2_ESM.xlsx-Table_S2-Ensembl_gene
Genes (844): HAUS8, SPRY1, BEX2, TNFRSF1B, STAB2, SPRY2, BCL2A1, PLK1, CENPP, RENBP, ZNF660, PBK, UBE2S, NR4A1, IQUB, G2E3, MNS1, SMC1A, RTKN2, LMNB1, DBF4B, ELAPOR1, USP1, ASF1B, FREM3, ARHGAP11A, NCAPD2, BRIP1, ZNF433, PCLAF, PRIM1, SERTAD4, SEMA3D, PKP2, KLF15, ZNF273, CCNF, H2AC11, PZP, RAD54L, CENPF, OAS3, PLCE1, PLA2G4A, CDT1, EXO1, CDC45, IQGAP3, RIBC2, ITPRIPL1, PRR11, RBL1, HSD11B1L, SHISA2, IL3RA, CDC25C, CPA4, CHTF18, ANKRD37, EFHB, KIF18A, SPC24, ACAP1, MFSD2A, SLC12A8, CENPA, CCL16, LIG1, POGLUT3, PTGR1, RAB39B, GUCY1A1, SLC3A2, AHRR, ITGA10, CEP128, CENPE, CXCL8, PDK4, CCL14, SGO1, TYRP1, NCAPG, MT1A, MUC20, SCARA3, APOLD1, PSAT1, WDR76, ATP6V0A4, ALDH1L2, MAFF, STC2, SAPCD2, BORA, N4BP3, SCHIP1, TXNRD1, SLC2A9, PRICKLE2, TRIP13, CD200, NCR1, PARPBP, KIF4A, SH2D3A, ORC6, TRIM59, SLC46A3, CAPN5, ASNS, NUDT4, FADS2, KLF4, ANLN, CENPW, ZNF519, INHBB, TRIB3, PTPN3, QNG1, CA8, NR4A3, LAMA1, DHCR24, TENT5C, KNL1, NUP210, CHAF1B, CCNE2, TNFSF15, E2F8, TMEM179, ABCC3, CPM, OIP5, CENPQ, RFWD3, MYH10, POLD1, ISG20, RASSF5, PRKDC, CCDC74A, ITGA11, UBE2C, LAG3, RP1L1, SLC38A1, MDC1, HMMR, IFRD1, ABAT, CPAP, HIF3A, TRPM4, METTL23, HNRNPM, DPYSL3, SLC44A2, RGCC, CAND2, C18orf54, CHAF1A, ECT2, HMGB1, HELLS, ABCG2, MCM10, ZNF726, TK1, GABRE, NRM, ZYG11A, KNSTRN, REEP1, SMC4, EFNA1, ORC1, OLFML2A, HMGB3, IGFBP3, FRMD3, CEP72, ARL4C, BCL2L12, KIF19, HNMT, BLM, FANCG, COQ3, PAK1, MXI1, PLA2G4C, WDR62, RGS7, KIF24, GPC5, ADM2, GABRR2, CCDC18, BRCA2, XYLT1, TEDC1, ABCA1, XRCC2, SAXO4, GNG2, MYBL1, CDKN3, IL33, NHS, SPC25, ANKRD18B, ALMS1, IFITM10, NDRG1, ABCA6, ZNF442, PIWIL4, BIRC5, LMNB2, CD34, POLE2, WNT9A, CREM, VSIG2, UNC5CL, APOBEC3B, DIPK2B, NEIL3, TSSK4, RFC3, LBH, MCM5, MYBL2, ZNF724, PRKN, SOCS3, MYOZ2, CDC20, NRK, ZGRF1, NCAPH, TMEM156, GINS2, FAIM, SUV39H1, FERMT1, ASPM, ADPRH, CDC25A, MXRA8, FST, EME1, MCM7, MBNL3, NEMP1, RRAGD, SQSTM1, OLFM1, DMC1, H2AC8, NEK2, DNAJC22, ACBD7, GLRX, CEBPB, MTHFD2, CDCA7, MKI67, H2BC15, ANK2, SPINK5, GEM, DLGAP5, E2F1, ODC1, ARHGAP19, MEDAG, FILIP1, GABRP, FTL, WHRN, GIMAP7, CEP78, MYO5C, POLQ, RUMY1, RAD18, SLC9A2, MCM6, RASSF2, ANAPC15, KIF11, GTSE1, SPIN4, SDCBP2, GJA4, SAMSN1, ATF3, C6orf141, LPAR1, CFAP96, TIMELESS, TUBA1A, ASB9, TENM3, ATP1B1, C4orf46, NFKB2, C2CD4A, DTYMK, NGFR, UHRF1, SLC1A4, PCK2, FAM167A, JDP2, CCNB1, NR4A2, ARL6IP1, DDIAS, NUDT15, CENPI, BUB1, SHMT1, IER5L, BCO2, ARRDC3, DHRS2, PDE2A, GALNT15, H2BC9, KREMEN1, DSN1, TIMP3, CCNA2, SEMA3G, ACSM3, AMY2B, NHSL2, FIRRM, TACC3, NASP, ZNF367, ZNF185, H2AX, ABLIM1, VRK1, NIBAN1, CAMK4, MRAP2, RNF145, ARHGAP28, FEN1, MCM4, KCNT2, TPX2, FKBP4, CHPF, MYORG, ZNF730, SKA3, MYCT1, RHOB, THBD, NCAPD3, ENPP2, STC1, MAD2L1, PDE1A, RAD54B, MEOX2, FANCD2, FOXF1, PCYT1B, EFR3B, ANK1, GDF15, SLC26A9, TNFRSF10C, NUPR1, RECQL4, HSPG2, SERPINB9, CDC6, ZNF695, PASK, PIK3R3, LRRC73, ERCC6L, SMC2, PIF1, CHEK1, ATAD5, CBS, THY1, RUMY2, KIF18B, TICRR, PKMYT1, RRAD, SPX, SPAG5, RNF150, LRRC17, PRC1, RGS2, ACOT11, MAGED2, H2BC12, CD36, IL4I1, UCP2, CSE1L, AFF3, ZNF423, ST6GALNAC3, PDGFRB, CGNL1, NUP205, SDSL, CDC7, MMP1, SLC13A3, E2F2, CCDC150, MELK, POP1, DUSP1, POC1A, BATF3, CUBN, ARL9, PHF19, GEN1, CCDC15, REC8, ABCA10, ZNF467, CCPG1, SLC25A10, DHFR, CDCA3, CENPN, CHAC1, ELFN2, CYSLTR2, CTH, OLFML2B, PLCD1, TIAM1, PTPRR, GPRIN3, CSPG5, TET1, CDK1, ZNF681, ZNF90, C21orf58, HS3ST1, TEDC2, ARHGAP11B, B3GNT7, WDR45, ITGA8, UBE2QL1, TOP2A, DSCC1, KIF20B, RAB3C, IL13RA2, CXCL2, DEPDC1, SLC30A2, RAD51, STK33, STK32A, AKAP5, IL31RA, MCM8, GALNT16, SLC16A14, IL33R, FBXO5, BDNF, POLA1, GGH, EMP2, SATB2, FANCI, GUCY1B1, MGAT5B, SELENOP, CLSPN, SHANK1, ADAM11, MBOAT1, ATF4, SNCAIP, NDC80, PLK4, CLGN, FBXO43, CNTRL, PLPP1, FOSB, C11orf96, LYPD6, CHST1, HOXB9, NDC1, AFAP1L2, PSMC3IP, SLC7A5, OSGIN1, PAQR4, PLXDC2, MMS22L, TMEM200A, ZNF93, BRI3BP, EFNB2, TTK, SPTA1, SGO2, TUBA1C, RACGAP1, KIF15, CSRP2, CKS2, SULT1B1, KPNA2, PEG10, CENPO, SERPINB2, ACAT2, KIF22, MPHOSPH9, MIS18BP1, CYP26A1, PAPPA2, NUF2, CENPK, CEMIP, ANGPTL4, C5, NUP107, KDM4D, KIF20A, SYNE2, AIF1L, AQP1, SLC25A34, FABP4, FANCA, CCDC138, IRS2, TRIM14, GCKR, NMNAT2, OAS2, PRND, TRNP1, CENPL, RELB, NSD2, RFC5, NQO1, FOS, RASGRF2, CDC42EP5, CLDN10, COXFA4L2, CKS1B, TUBA1B, ESPL1, THSD7A, TACSTD2, CKAP2L, ANKFN1, VEGFA, ANKRD33, YPEL4, KSR2, CDKN1C, MCM2, NCAPG2, HROB, C5orf34, ZNF844, H4C8, CITED2, TMEM97, GINS3, PIMREG, VIP, PPDPF, GPSM2, CORO1A, LUM, SNAP91, MTBP, CDKN2C, NUSAP1, FAM124B, BARD1, ATAD2, ACRV1, TYMS, ZMYND15, PCLO, CDCA2, AUNIP, EZH2, ADCY3, MND1, AADAT, RGS7BP, LFNG, BUB1B, TIPE3, DSP, PTGS2, SNX10, CENPU, POMK, DBF4, MACROD2, CBX5, SACK1D, DNMT1, TCF19, PLIN2, ZNF253, HPDL, PLEKHG3, STMN1, PTPRE, ADAMTS18, THEM4, TROAP, TNFSF10, PDSS1, TONSL, RMI1, NHLRC4, DUSP15, AJUBA, ARHGAP33, CCNB2, GPRC5A, NID2, GAS2L3, CXCL16, DIAPH3, NOSTRIN, RBP1, FAM111B, CERS4, TMT1A, TRAIP, PHGDH, HMOX1, TUBB4B, ST3GAL6, LURAP1L, TSPAN2, ID2, INCENP, KNTC1, ZNF44, C20orf204, SHCBP1, RAB24, MTFR2, TMEM71, FLRT3, CENPM, CXCL3, RARG, GOLGA8B, AKR1C1, KIFC1, BIRC3, PRDM12, HECW2, SCARB1, MIS18A, AURKB, TM6SF1, LRP1, SLC6A9, VIPR1, MXD3, DEPDC1B, HJURP, NTN1, KIT, PDE1C, DDIT3, ICAM1, CENPH, BMPER, HSD17B14, ZNF714, DNMT3B, RUNX1T1, TTF2, SESN3, RUMY4, TMSB15A, KCNC3, ZNF43, TUBB, PCDH18, FOXM1, SPDL1, PTH1R, MACF1, CDCA8, ATP8B3, HES4, GINS1, NUCKS1, H1-2, CREB3L1, LIN9, ULBP1, CEP55, WNT4, TMEM38A, NTSR1, CCL2, GRB14, AURKA, PRR16, PREPL, ADAMTS1, RFC2, SLC6A15, FBXO32, ADAM19, ESCO2, FIGNL1, MYLK, MINAR1, CCDC178, CCDC152, CDK20, HSPA4L, POLE, KIF2C, DTL, APLN, BRCA1, TFEC, PDE6G, GINS4, SLC5A4, PRTFDC1, CDCA5, F2RL3, VLDLR, SETBP1, RAD51AP1, ESM1, WDHD1, KCTD16, RAB3IL1, RCAN3, SLC9A9, MCM3, CBR3, RMI2, MASTL, SLC7A11, ADCY1, RRM1, CIT, PSRC1, F3, ABCA9, PLAC8, ZWILCH, STIL, DNA2, KIF23, GJA5, NEURL1B, IGFBP5, SASS6, EPOR, MDK, WEE1, TIPARP, MTURN, LPAR4, CIP2A, ADM, AMPH, FAXC, KIF14, FANCB, CLDN11, PCNA, SLC16A6, RRM2, CREG2, CYP26B1, NEFH, SDC1, PTTG1, SYBU, VASH2, CACNG8, PARP1, HLX, APCDD1, NUDT1, CATSPER1, GMNN, RNFT2, CFAP161, KCNJ15, INPP4B, ARHGEF39, SLC16A9, CKAP2, STEAP3, DCLRE1B, MAP7, ZWINT, HASPIN, UBE2T, SKA1, IFNE, SCUBE3, H2BC5, PFAS, TMPO, PGAP4, LRRC4

Column: 41556_2021_637_MOESM2_ESM.xlsx-Table_S3-Gene_Name
Genes (13): MXI1, ACADM, BCKDHB, PDK1, PPM1K, ACADSB, CD36, MMUT, ALDH9A1, DBT, DLD, PDK4, OXCT1

Column: 41556_2021_637_MOESM2_ESM.xlsx-Table_S6-Human_TaqMan_Assays
Genes (14): AOX1, OGDH, PDK4, MXI1, CD36, DBT, BCKDHB, ACADSB, PPM1K, PDK1, ACTB, ABAT, MMUT, OXCT1
